Paper: PMC4276994
Gene lists read by software from the paper's tables and supplementary files (Rummagene). Names were converted to human gene symbols, whatever the organism studied; row order is not kept.

Column: nutrients-06-05724.nxml--Gene_Name
Caption: on epigenetics have been largely restricted to individual genes, or small groups of genes (**Table 1**)  An overview of effects of dietary factors on the epigenetic modifications of selected genes. Modified from [6]AgoutiAxin-FusedLPLRAP1GLUT4P21BAXIGF2INSIGFGNASASMEG3IL10ABCA1LEPPOMCFASNTNFαMetastable epialleles (BOLA3, LOC654433, EXD3, ZFYVE28, RBM46ZNF678
Genes (9): ABCA1, BAX, FASN, IGF2, IL10, INS-IGF2, LEP, POMC, SLC2A4
